Source: Rummagene, which extracts columns of genes from supplementary tables. Genes are given as human symbols even where the study used another organism, and not in the table's order.

Genes (22): ST3GAL6, ST6GALNAC4, ST6GAL2, ST3GAL3, ST6GALNAC6, ST6GALNAC3, ST6GALNAC2, B2M, ST8SIA6, ST3GAL4, ST8SIA1, ST6GAL1, ST6GALNAC1, ST8SIA2, ST8SIA4, ACTB, ST3GAL2, ST3GAL1, ST6GALNAC5, ST8SIA5, GAPDH, ST8SIA3
Column: CB-007-D5CB00193E-s001.pdf-0-Unnamed_0

Genes (13): ACOT11, CES5A, CNP, COLQ, CEL, PAFAH1B3, CES2, ACHE, CES4A, CES3, PAFAH1B2, ESD, CES1
Column: CB-007-D5CB00193E-s001.pdf-0-Unnamed_2

Paper: PMC12580913
